Paper: PMC8445152
Gene lists read by software from the paper's tables and supplementary files (Rummagene). Names were converted to human gene symbols, whatever the organism studied; row order is not kept.

Column: rme-16-871.nxml-Table_1-CEC_markers
Caption: The markers used for EndMT detection are listed in **Table 4**  Endothelial to mesenchymal transition markersCD73CD9CD44CD49eCOL1A1CD90CD109CD248
Genes (11): ALCAM CD248 CDH2 CLCN3 COL4A2 CYYR1 ERBB2 SLC4A11 SLC4A4 TJP1 VDAC3

Column: rme-16-871.nxml-Table_4-EndMT_markers
Caption: The markers used for EndMT detection are listed in **Table 4**  Endothelial to mesenchymal transition markersCD73CD9CD44CD49eCOL1A1CD90CD109CD248
Genes (8): CD109 CD248 CD44 CD9 COL1A1 ITGA5 NT5E THY1
